Paper: PMC13777871
Source: Rummagene, which extracts columns of genes from supplementary tables. Genes are given as human symbols even where the study used another organism, and not in the table's order.

Column: v1.xml-Table_1-Diagnosis; 401_2026_3115_MOESM1_ESM.pdf-1-Control_1
Genes (5): ATXN1, ATXN7, CACNA1A, FXN, TBP

Column: 401_2026_3115_MOESM1_ESM.pdf-11-Diagnosis
Genes (5): ATXN1, ATXN3, ATXN7, CACNA1A, TBP
